Paper: PMC4904359
Gene lists read by software from the paper's tables and supplementary files (Rummagene). Names were converted to human gene symbols, whatever the organism studied; row order is not kept.

Column: 12915_2016_267_MOESM12_ESM.xlsx-ARGFX_UP-All_significantly_up_regulated_genes_determined_by_DESeq2_fold_change_greater_than_1_25_going_up_to_an_FPKM_of_at_least_2
Genes (529): A4GALT, ABCC3, ABTB1, ACP5, ACTN2, ADAMTS4, ADCK1, ADM, ADM2, AKIRIN2, ALDH1A3, ALDH2, ALPK2, ANGPTL2, ANGPTL4, ANKRD10, ANTXR1, AOC2, AOPEP, APBA3, APCDD1L, APOBEC3F, APOBEC3G, APOE, AREG, ARHGAP26, ARHGAP31, ARRDC2, ARRDC3, ARSG, ATF3, ATOH8, ATP13A2, B4GALT1, BAMBI, BCAS3, BCL3, BCL6, BEND7, BEST1, BEX2, BGN, BHLHE40, BMP1, BMP2, BMP6, BTN2A1, C11orf96, C1QTNF1, C3, CAB39L, CABLES1, CACTIN, CARD16, CBLB, CCL2, CCL20, CCL7, CCN2, CCN5, CD163L1, CD274, CD7, CD82, CDKN1B, CDKN2B, CEBPD, CEMIP, CES1, CH25H, CHAC1, CHMP1B, CHST11, CIART, CLCF1, CLIC2, CLK3, CLU, COL15A1, COL4A1, COL4A2, COL5A3, COL7A1, COMP, CPE, CPT1B, CRELD1, CRISPLD2, CRLF1, CRTC2, CRYAB, CSF1, CSF3, CSRNP1, CTH, CTSS, CXCL1, CXCL10, CXCL11, CXCL12, CXCL16, CXCL2, CXCL3, CXCL5, CXCL6, CXCL8, CYGB, CYP1B1, CYP26B1, CYP7B1, DCN, DDIT3, DDIT4, DEPP1, DHX58, DIRAS3, DKK3, DLX2, DNAJA4, DNER, DPYSL4, DSP, DUSP1, DUSP16, DUSP6, DYRK1B, EIF1B, ELFN1, ENC1, EREG, ERN1, ERRFI1, ESM1, ETS1, ETS2, ETV3, ETV7, FAM107B, FBLN5, FBRS, FBXO32, FGF7, FICD, FLCN, FMOD, FNDC4, FOS, FOSL2, FOXC1, FOXF1, FOXO1, FRMD4A, FTH1, FURIN, FYN, FZD8, G0S2, GABARAPL1, GADD45B, GAS1, GBP2, GDF15, GDNF, GEM, GFPT2, GGT5, GNAI1, GPNMB, GPR153, GPR68, GPRC5A, GPX3, GPX4, GREM1, GREM2, GSTO2, GXYLT2, H1-10, H1-2, H2AC6, H2BC12, H2BC21, H2BC5, H3-3B, H3-5, HAGH, HBEGF, HBP1, HCN2, HDAC11, HERC5, HES4, HEY1, HGF, HIVEP1, HIVEP2, HLA-A, HLA-B, HLA-E, HLA-F, HMOX1, HS3ST2, HSD17B2, HSPA1A, HSPA1B, HSPA6, HSPB7, HSPB8, HTRA1, HTRA3, ICAM1, ICAM5, ID1, ID2, ID3, IER2, IER3, IER5L, IFI30, IFIT2, IFIT3, IFITM10, IFNB1, IFRD1, IGF1R, IGFBP2, IGFBP3, IGFBP4, IGFBP6, IGFBP7, IGSF8, IL11, IL15, IL1A, IL1R2, IL24, IL27RA, IL32, IL33, IL33R, IL6, IL7R, ING1, INHBA, IRAK2, IRF1, IRF2BP1, IRF7, ISG20, ISLR, ISYNA1, ITGB3, ITPKA, ITPRIP, JDP2, JUN, JUNB, KBTBD8, KCNG1, KCTD11, KDM6B, KLF11, KLF5, KLHL24, KRABD5, LBH, LEUTX, LIF, LIMD2, LMCD1, LOC728392, LRRC32, LRRC37B, LSMEM1, LTK, LY6K, LYPD5, MAFB, MAFF, MAP1LC3A, MAPK11, MCAM, MCOLN1, MDK, MED26, MEDAG, MEF2C, METTL25B, MGP, MLF1, MMP10, MMP14, MMP19, MMP3, MSC, MSX2, MT1A, MT1M, MT1X, MYLIP, NAA60, NAIF1, NDRG1, NECTIN2, NEDD4L, NFIL3, NFKB2, NFKBIA, NFKBIB, NFKBIZ, NINJ1, NMB, NOCT, NPAS2, NPFFR2, NR1D1, NR4A1, NR4A2, NRG1, NTN4, NUPR1, OASL, OLAH, P4HA3, PAPPA, PCF11, PDE4B, PDK4, PDPN, PENK, PFKFB3, PFKFB4, PHF10, PHLDA1, PID1, PIM1, PLA2G4C, PLAU, PLEK2, PLEKHO1, PLIN2, PLOD2, PLPP4, PLXNC1, PMAIP1, PMEPA1, POMZP3, POU2F2, PPM1D, PPP1R14C, PPP1R15A, PPP1R3C, PRDM1, PRDM8, PRELP, PRRX2, PSD, PTGDS, PTGES, PTGS2, PTPRN, PTPRU, PXDN, RAMP1, RASA4B, RASD1, RBM24, RCAN1, RCE1, RELB, RENBP, RGCC, RHBDD2, RHBDF2, RHOB, RIPK2, RIPOR2, RND3, RNF44, RORA, RRAD, RSRC2, RYBP, S1PR1, S1PR3, SAA1, SAA2, SAT1, SCARF2, SCG5, SCUBE3, SDC4, SDCBP, SDCBP2, SEC14L2, SELPLG, SEMA4B, SERINC2, SERPINB10, SERPINB2, SERPINB9, SERPINE2, SERPING1, SERPINH1, SERTAD1, SETDB2, SEZ6L2, SFRP2, SHISA4, SHOX2, SIPA1L1, SKIL, SLAMF8, SLC12A7, SLC16A3, SLC16A6, SLC1A3, SLC1A4, SLC22A17, SLC25A25, SLC3A2, SLC41A2, SLC43A2, SLC6A9, SLC9A1, SLU7, SMAD7, SMOX, SNAI1, SNPH, SOCS2, SOD2, SPATA2, SPHK1, SPINDOC, SPON2, SPRY4, SQSTM1, STARD10, STAT5A, STC2, STMN3, STX5, STXBP2, SUSD2, SUSD3, SUSD6, SYNE1, TAP1, TBC1D10A, TBC1D19, TBX21, TCIM, TENT5A, TESK1, TFPI2, TGFB1, TGFBI, TGIF1, TIMP1, TIMP3, TLE1, TLE4, TLNRD1, TLR2, TMEM100, TMEM106A, TMEM132A, TMEM132B, TMEM59L, TNFAIP2, TNFAIP3, TNFAIP6, TNFRSF10D, TNFRSF6B, TNIP1, TOM1, TPM1, TRIM26, TRIM47, TSC22D1, TSC22D3, TTLL7, TUBB3, TUFT1, TXNIP, TYMP, UBALD1, UBC, ULBP2, UPP1, VAMP1, VEGFA, VGF, VMP1, WLS, WNT5A, WTIP, YRDC, ZBTB10, ZBTB2, ZBTB34, ZBTB49, ZBTB5, ZC3H12A, ZC3H12C, ZEB2, ZFAND2A, ZFP36, ZFP36L1, ZHX2, ZMYM5, ZNF14, ZNF217, ZNF222, ZNF267, ZNF317, ZNF385A, ZNF408, ZNF436, ZNF44, ZNF468, ZNF469, ZNF513, ZNF574, ZNF580, ZNF627, ZNF79, ZSWIM4

Column: 12915_2016_267_MOESM12_ESM.xlsx-ARGFX_DOWN-All_significantly_up_regulated_genes_determined_by_DESeq2_fold_change_greater_than_1_25_going_down_from_an_FPKM_of_at_least_2
Genes (400): ABCE1, ACYP1, ADAM33, ADAMTSL1, AHNAK2, AKR1C2, ALDH7A1, ALG6, ANGEL2, ANLN, ANO3, ANP32E, APCDD1, APOBEC3B, AQP9, ARHGAP11A, ARHGAP6, ARPIN, ASF1B, ASPM, ATAD2, ATG4C, ATP8B1, AURKA, AURKB, BAG2, BCAT1, BDH1, BIRC5, BLM, BORA, BRCA1, BTF3L4, BUB1, BUB1B, C18orf54, C1orf21, C2CD5, CALCRL, CARNMT1, CASP6, CAVIN2, CCDC14, CCDC18, CCDC34, CCNA2, CCNB1, CCNB2, CCNE2, CDC20, CDC25C, CDC6, CDC7, CDCA2, CDCA3, CDCA5, CDCA7, CDCA7L, CDCA8, CDK1, CDK15, CDKN3, CENPA, CENPE, CENPF, CENPH, CENPI, CENPK, CENPM, CENPU, CENPW, CEP192, CEP55, CEP97, CFAP97, CHAF1A, CHAF1B, CHML, CHRNA5, CHTF18, CIP2A, CIT, CKAP2, CKAP2L, CKS1B, CLDN11, CLSPN, CMKLR2, CNKSR3, COLEC12, COQ3, COX11, CPA4, CPNE3, CRYZ, CSE1L, DAAM2, DBF4, DDIAS, DEPDC1, DEPDC1B, DHFR, DHTKD1, DIAPH3, DIS3L, DLGAP5, DOCK4, DPY19L3, DPYSL3, DSCC1, DTL, DTYMK, DUT, DYNC2H1, DYNLT5, ECT2, EHHADH, EIF1AX, EPGN, ERCC6L, ESCO2, ETAA1, ETFRF1, FAM111B, FANCD2, FANCI, FBXO5, FGF1, FIGNL1, FLRT3, FOXM1, FOXN2, G2E3, GAS2L3, GASK1B, GCFC2, GCNT1, GEN1, GGH, GINS1, GINS2, GINS4, GLRB, GLUL, GNPDA2, GPSM2, GSTA4, GSTCD, GTSE1, H2AZ2, HACD4, HAUS6, HEG1, HERC3, HJURP, HLTF, HMGB1, HMMR, HS2ST1, HYLS1, IFT172, IFT80, IGF2BP3, IL11RA, IL17RD, INCENP, IQGAP3, IRAK4, ITGA4, ITGB3BP, KCNK2, KCTD12, KIAA1586, KIF11, KIF14, KIF15, KIF18A, KIF18B, KIF20A, KIF20B, KIF22, KIF23, KIF2C, KIF4A, KIFC1, KNL1, KNTC1, KPNA2, KRTAP2-3, L2HGDH, LACTB2, LANCL1, LBR, LCORL, LGR4, LIN7A, LIN9, LIX1L, LMNB1, LMO7, LNPK, LOXL4, LPIN1, LRCH2, LRRC58, LYPLA1, LYRM7, MAD2L1, MANEA, MAP9, MAPKAPK3, MAST4, MBLAC2, MCM4, MCM6, MCM8, MELK, METAP1D, MINDY2, MIOS, MIS18A, MIS18BP1, MKI67, MMS22L, MOXD1, MRE11, MRGPRF, MRPL19, MRPL30, MRPL42, MSH2, MSI2, MTMR4, MYBL1, MZT1, NCAPD3, NCAPG, NCAPG2, NCAPH, NDC1, NDUFA5, NEGR1, NEIL3, NEK2, NFIA, NLRP10, NOVA1, NREP, NSD2, NUDT12, NUF2, NUSAP1, NXPE3, OIP5, OLFML2B, ORC1, OSGEPL1, OSR1, OXCT1, PARP1, PARPBP, PBK, PCLAF, PDE7B, PECR, PHF6, PHKA1, PIMREG, PIP4P2, PLCXD3, PLK1, PLK4, PM20D2, PMS1, POC1A, POLA1, POLE2, POLQ, POLR3G, PPP2R3A, PRC1, PRICKLE1, PRIM1, PRIM2, PRKD1, PRR11, PRSS12, PRTFDC1, PSG4, PSIP1, PTGR3, PTPN4, PUS7L, RACGAP1, RAD51AP1, RAD54B, RALGPS2, RBL1, RBMX, RCAN2, RDH5, RECK, RFC3, RGS4, RIDA, RMI1, RNASEH2B, RNF157, ROR1, RPL39L, RPS6KA2, RRM1, SACK1D, SAPCD2, SASS6, SCN8A, SDC1, SDHAF4, SEC16B, SERPINB7, SGCD, SGO1, SGO2, SH2D5, SHCBP1, SHMT1, SKA1, SKA3, SKP2, SLC16A7, SLC8A1, SLIT2, SMC2, SMC4, SMIM10, SNTB2, SPAG5, SPAST, SPC24, SPC25, SPEG, SSTR1, SSX2IP, STARD4, STMN1, STXBP6, STYX, SULT1B1, TACC3, TAF9B, TBC1D8, TBX18, TEDC2, TIPE3, TMEM106B, TMEM168, TMEM171, TMEM267, TMEM35A, TMEM47, TMEM97, TMPO, TMT1A, TNFRSF19, TOP2A, TPRX1, TPX2, TRDMT1, TRHDE, TRIM59, TRIP13, TROAP, TSEN15, TSLIG3B, TTK, TTLL11, TUBGCP5, TWF1, TXNDC9, UBE2C, UBE2T, UBR7, UHRF1, USP53, VAMP4, VEPH1, VRK1, WDHD1, WDR62, WDR7, WIF1, YEATS4, YTHDC2, ZBED5, ZHX3, ZMYM1, ZNF185, ZNF385D, ZWILCH, ZWINT

Column: 12915_2016_267_MOESM12_ESM.xlsx-DPRX_UP-All_significantly_up_regulated_genes_determined_by_DESeq2_fold_change_greater_than_1_25_going_up_to_an_FPKM_of_at_least_2
Genes (84): AKR1C2, AQP3, ARC, ATP1A3, ATP2A3, BMP2, BRSK1, C3, CADM4, CBX4, CCL7, CDH24, CDKN1A, CDKN1C, CKB, CNN1, CPZ, CRIP1, CXCL2, CXCL5, CXCL8, CYGB, DEPP1, DES, DLK1, DMKN, DNAJA4, DNAJB1, DPF1, DUSP1, DUSP2, EEF1A2, EPHA2, FGFR3, FOSB, GATA2, HSPA1A, HSPA1B, HSPA2, HSPA6, HSPB8, HTRA3, IER5L, IFI30, IFITM10, IGF2, IGFBP3, IL11, ISYNA1, LAPTM5, LEUTX, LFNG, MAFB, MAPK8IP1, MARCKSL1, MCAM, MKNK2, NDRG4, NINJ1, NOL4L, NR4A1, OLFM1, OSGIN1, PGF, PLPP2, RASD1, RBM38, RBP4, RELT, RRAD, SIGIRR, SLC12A7, SLC29A4, SNAI1, SOX8, STXBP2, TM4SF1, TMEM52, TPRN, TUBA4A, TUBB2B, TUBB4A, VSIR, WNT11

Column: 12915_2016_267_MOESM12_ESM.xlsx-DPRX_DOWN-All_significantly_up_regulated_genes_determined_by_DESeq2_fold_change_greater_than_1_25_going_down_from_an_FPKM_of_at_least_2
Genes (34): ALPK2, ARRDC3, ATF3, BIRC3, CCNL1, CD79A, CHD2, COL15A1, CRYM, CTH, CYP1B1, DEPDC7, FGF2, FILIP1L, IFIT2, KLF10, KLF4, LSMEM1, PATL2, PCF11, PTGS2, RBBP6, RSRC2, SERPINE2, SH2D5, SKIL, SPON1, ZC3HAV1, ZNF433, ZNF44, ZNF441, ZNF627, ZNF789, ZNF844

Column: 12915_2016_267_MOESM12_ESM.xlsx-LEUTX_UP-All_significantly_up_regulated_genes_determined_by_DESeq2_fold_change_greater_than_1_25_going_up_to_an_FPKM_of_at_least_2
Genes (477): A4GALT, ABAT, ABCC3, ABCC5, ACO1, ACP3, ACSS3, ACTC1, ACVR2A, ADARB1, ADGRA2, ADGRA3, AGFG2, AGTR1, AK3, AK4, AKR1C2, AKR1C3, ALAD, ALDH1A3, ALDH2, ALDH6A1, ALDOC, ALKBH7, ANGPT1, ANKRD1, ANKRD13A, ANKRD29, AP4M1, APBA1, AQP3, ARB2A, ARHGAP23, ARHGEF3, ARMC9, ARSI, ASIC1, ATAD2, ATOH8, ATP13A3, ATP6V0E2, AURKA, B4GALT1, B4GAT1, BAALC, BAMBI, BCAM, BCL3, BLM, BMP6, BNC2, BORCS5, C1QTNF1, C5AR2, CALU, CARHSP1, CASP9, CC2D2A, CCDC74B, CCDC8, CCL26, CCN2, CCN4, CCN5, CCPG1, CDA, CDC42EP4, CDCA3, CDCA7L, CDH2, CDKN1A, CEACAM1, CEMIP, CEP70, CERK, CFAP126, CHI3L1, CHMP1B, CHST11, CLDN11, CLDN7, CLU, CNN2, CNN3, CNPY4, CNR1, COL12A1, COL1A1, COL5A1, COL8A1, COLEC12, COMP, COPRS, COQ7, CORIN, CPM, CPPED1, CRABP2, CRISPLD2, CRYAB, CSRNP1, CST2, CTH, CTHRC1, CTNNAL1, CUL4B, CXCL1, CXCL12, CXXC5, CYFIP2, CYP1B1, CYP26B1, CYP27B1, DAB2, DAW1, DDIT4L, DENND2B, DEPDC1, DHFR, DHRS3, DHTKD1, DIS3L, DIXDC1, DNAJB1, DOCK11, DOCK5, DPYSL3, DSN1, DUSP4, EARS2, EFCAB11, EFEMP1, EFS, EIF4EBP2, ELL2, ENAH, EPAS1, ERLIN2, ERRFI1, ESCO2, ETFB, EXO1, EXOG, F3, FADS1, FADS2, FAM171A1, FAM20A, FAM20C, FAM227B, FAM229B, FAM8A1, FANCI, FAT1, FBN1, FHL1, FIBIN, FLOT2, FMOD, FNBP1, FTH1, GALM, GALNT2, GAS1, GAS7, GASK1B, GATA2, GCAT, GFM2, GFPT2, GGCX, GGT5, GINS4, GLA, GLCE, GNG2, GNPTAB, GOLPH3, GPATCH11, GPRC5A, GPX3, GRAMD1C, GREM2, GRIA1, GSTZ1, GTF2H2, GTF2H2C, GTF2IRD1, GTF3C1, GXYLT2, GYS1, HACD2, HAND2, HAS1, HDAC1, HEG1, HILPDA, HKDC1, HMOX1, HOXC6, HOXC8, HPD, HR, HSBP1L1, HSD11B1, HSPA1A, HSPA1B, HSPA6, HSPB1, HSPB3, HSPB6, HSPG2, ID1, ID3, IDH2, IFT22, IFT25, IFT81, IGFBP2, IKBIP, IL13RA1, IL13RA2, IL6, IL6ST, IMPA2, IRS1, ITGA1, ITGA4, ITGA7, ITGA8, KRT34, KRT7, KRTAP1-5, LAMA3, LAMC1, LDHA, LDLRAP1, LMO7, LOXL2, LOXL4, LRRC17, LRRC20, LTBP2, LXN, LYN, MAB21L1, MAMDC2, MAN1A1, MAP3K8, MAT2A, MBOAT2, ME2, MFGE8, MGARP, MGST2, MID1, MLLT11, MME, MNMIP1, MPDZ, MPI, MSH2, MTCL2, MYBL1, MYCBP, MYL9, NANS, NEO1, NETO2, NID2, NKIRAS1, NMB, NMNAT2, NNMT, NPC1, NPTX2, NQO1, NR4A2, NRIP1, NT5DC1, NT5DC2, NUDT16L1, NUSAP1, NXN, OBSL1, OGFRL1, OLFM1, OLFML3, OMA1, OPHN1, OSBPL10, OSGIN1, P4HA1, PAPPA, PAPSS2, PBX1, PBXIP1, PC, PCYOX1, PDE4B, PDE4D, PDLIM3, PEG10, PF4V1, PFDN4, PFKFB3, PGD, PHF10, PHF20, PINK1, PIP4K2A, PISD, PKDCC, PLAT, PLEKHA2, PLIN3, PLOD2, PLPP3, PLTP, PNPLA3, PODNL1, POGLUT3, PPA1, PPME1, PPP1R3C, PRCP, PRELP, PRG2, PRICKLE2, PRKAG2, PRKCH, PRR11, PRSS12, PSAP, PSD3, PSG1, PSG2, PSG4, PSG5, PSG7, PTGES, PTGR1, PTK7, PTPN14, PTPRG, PTPRJ, PTPRS, PTTG1, PTTG1IP, PXDN, QPCTL, RAB11FIP1, RAB23, RAB30, RAB42, RAB8B, RAD1, RAET1G, RALGPS2, RASD1, RASL10B, RASL11A, RAVER2, RBBP7, RCN1, RCN2, RDH5, REEP6, RETSAT, RFLNB, RHOBTB2, RHOBTB3, RILPL2, RITA1, RPL22L1, RPS10, RSRP1, SAA1, SAPCD2, SAT1, SBSN, SDC1, SDC2, SERINC2, SERPINF1, SERPINH1, SESN3, SETD7, SEZ6L2, SH2D4A, SHPK, SIPA1L1, SIRPA, SIX5, SLC12A8, SLC16A2, SLC16A5, SLC16A7, SLC1A1, SLC25A5, SLC27A1, SLC2A1, SLC2A10, SLC47A1, SLC7A8, SLIT3, SMAD3, SMURF2, SOCS6, SORT1, SPARC, SPC24, SPICE1, SPON2, SRD5A3, SSX2IP, ST3GAL5, STON1, SUMF1, SUSD2, SVEP1, SYTL2, TBC1D10A, TBC1D4, TENM2, TENM3, TENT5B, TFRC, TGFB3, TGFBI, TGFBR1, TGM2, THRB, THSD1, THSD4, THY1, TIMP4, TMEM120B, TMEM218, TMEM50A, TMT1B, TNFAIP6, TNFRSF11B, TOX2, TPCN1, TPM1, TPM2, TRIB2, TRIM2, TRIOBP, TTC3, TUB, TXNRD1, UBE4B, UCP2, UGDH, UHRF1, USP53, VCAN, VEGFA, VMO1, VSIR, WNT5A, XRCC2, XYLB, XYLT1, ZBED6, ZNF106, ZNF184, ZNF217, ZNF3, ZNF395, ZNF404, ZNF589, ZNF668, ZNF714, ZNF791

Column: 12915_2016_267_MOESM12_ESM.xlsx-LEUTX_DOWN-All_significantly_up_regulated_genes_determined_by_DESeq2_fold_change_greater_than_1_25_going_down_from_an_FPKM_of_at_least_2
Genes (750): ABL2, ABLIM3, ACE, ACKR4, ACTN2, ACYP2, ADAM19, ADAP1, ADGRL4, ADNP2, ADPRM, ADPRS, ADRB2, AEN, AFTPH, AGAP4, AGAP6, AGRN, AHRR, AIM2, AKAP8L, AMBRA1, ANKRA2, ANKRD10, ANKRD49, ANO3, AP5B1, AP5Z1, APBA3, APOBEC3D, APOBEC3F, APOBEC3G, APOL1, APOL2, APOL3, APOL6, AQP9, AREG, ARHGAP22, ARHGAP26, ARHGEF40, ARID4B, ARL4C, ARL5B, ARRDC1, ARRDC3, ARRDC4, ASNS, ATF3, ATF4, ATG4D, ATOSA, ATP10A, ATP6V1B2, B2M, B3GNT5, BACH1, BAIAP2L2, BATF2, BATF3, BBC3, BCL10, BCL7A, BEX2, BEX4, BIRC3, BLTP3A, BMAL1, BMAL2, BMP2, BRAF, BRD1, BRPF1, BST2, BTG2, BTN2A2, BTN3A1, BTN3A2, BTN3A3, C11orf91, C1S, C1orf162, C1orf52, C21orf91, C2orf42, C3, C3orf38, C3orf52, C4orf33, C6orf62, CALCRL, CAMK2D, CAMK2N1, CAPN3, CARD16, CASP1, CASP4, CASP7, CBLL1, CCDC174, CCDC85B, CCL2, CCL20, CCL5, CCNG2, CCNL1, CCNT2, CD163L1, CD68, CD7, CD79A, CD83, CDH13, CDK5R1, CDK8, CDKN1B, CDKN2AIP, CDKN2B, CEBPG, CEP95, CFB, CFH, CHAC1, CHD2, CHIC2, CHKB, CHMP5, CHST2, CIMAP1B, CITED4, CKB, CLCN6, CLCN7, CLDN15, CLK1, CLSTN3, CMKLR2, CMPK2, CNIH3, CNP, COL15A1, COL6A1, COL6A2, CPEB2, CPEB4, CREB5, CREBRF, CRYL1, CRYM, CSGALNACT2, CTSK, CTSL, CTSS, CWC25, CXCL10, CXCL11, CXCL3, CYLD, CYP19A1, CYTH1, DBNDD2, DCP1A, DDB2, DDIT3, DDX60, DDX60L, DENND3, DEPDC7, DHX58, DIRAS3, DNAI4, DNAJB5, DSP, DTX3L, DUSP16, E2F7, EDNRA, EFNB2, EGR1, EHD4, EIF2AK2, ELF1, ELFN1, ENPEP, EPC1, EPGN, EPSTI1, ERAP1, EREG, ERN1, ESM1, ETS2, ETV4, ETV7, FAM110A, FAM117A, FBXO6, FEM1C, FGF1, FGF5, FICD, FILIP1L, FLCN, FLT3LG, FMR1, FNIP1, FNIP2, FOSL1, FOXC2, FOXF1, FRS2, FZD7, FZD8, GABRE, GADD45A, GADD45B, GBP1, GBP3, GBP5, GCA, GDNF, GEM, GET4, GMPR, GORAB, GPC4, GPR176, GRPEL2, GSDMD, H1-0, H1-10, H2AC6, H2AC8, H2BC11, H2BC18, H2BC21, H2BC5, H3-3B, H3C4, H4C5, H4C8, HAS2, HBEGF, HDAC9, HDX, HELQ, HELZ2, HERC5, HERC6, HES4, HES7, HIF3A, HINFP, HIP1R, HIVEP2, HLA-A, HLA-B, HLA-C, HLA-DOB, HLA-E, HLA-F, HLA-G, HMGA2, HMGCS1, HS3ST2, HSD17B2, HSPB7, HSPBAP1, ICAM1, IER2, IFI16, IFI27, IFI30, IFI35, IFI44, IFI44L, IFI6, IFIH1, IFIT1, IFIT2, IFIT3, IFIT5, IFITM1, IFITM2, IFNB1, IFNE, IFRD1, IKZF5, IL15RA, IL17RC, IL17RE, IL18R1, IL24, IL32, IL7R, IMPA1, ING3, INHBA, INSIG1, INTS2, IRAK2, IRAK4, IRF1, IRF2, IRF7, IRF9, ISG15, ISG20, ITGA10, ITGA2, ITPKA, ITPR3, ITPRIP, JDP2, JUN, JUNB, KANSL1L, KCNMA1, KDM6A, KDM6B, KDSR, KHDC4, KLF10, KLF11, KLF15, KLF3, KLF4, KLHL26, LAP3, LARP6, LGALS3BP, LGALS9, LIF, LIG4, LIMK2, LMO4, LOXL3, LPCAT2, LRIF1, LRRC32, LRRC37B, LRRC49, LRSAM1, LSMEM1, LY6E, MAFF, MAFG, MAFK, MAP2, MAST4, MBP, MCOLN1, MCUB, MDK, MED26, MET, METTL25B, MFSD12, MGLL, MIER1, MITD1, MMP10, MMP14, MMP19, MORC3, MOV10, MSANTD3, MSX2, MT1M, MTCL3, MTHFD2L, MX1, MX2, MXD1, MYD88, MYLIP, N4BP1, NAGS, NAMPT, NAPA, NAV3, NBPF19, NBPF26, NCOA7, NEBL, NEU1, NFE2L3, NFKB1, NFKB2, NFKBIA, NFKBIB, NFKBIE, NFKBIL1, NFKBIZ, NGF, NHERF2, NLRC5, NLRP1, NMI, NOCT, NR1D1, NR1D2, NR3C1, NREP, NRG1, NTM, NTSR1, NUDT17, NUPR1, OAS1, OAS2, OAS3, OASL, OFD1, OGFR, OPTN, OTUD3, PABIR3, PAG1, PAN2, PARP10, PARP12, PARP14, PARP6, PARP8, PARP9, PATL1, PATL2, PCDH18, PCF11, PCGF5, PDE9A, PENK, PHF11, PHGDH, PIM3, PIP4P1, PLA2G4A, PLA2G4C, PLAAT4, PLD6, PLEKHA4, PLEKHF1, PLEKHF2, PLEKHM1, PLEKHM2, PLEKHO1, PLK2, PLPP2, PLSCR1, PMAIP1, PML, PNPT1, PODXL, POMZP3, POU2F2, PPM1D, PPM1K, PPP1R14C, PPP1R15A, PPP1R18, PPP3CC, PRDM1, PRICKLE1, PRKD2, PRR16, PRRX1, PSAT1, PSMB8, PSMB9, PSME1, PSME2, PTBP2, PTGER4, PTGIR, PTGS2, PWWP2B, PXDC1, RAB9A, RAC3, RALA, RASAL2, RBCK1, RBM43, RCAN1, REC8, RELB, RENBP, RGMB, RGS17, RGS2, RGS20, RGS3, RICTOR, RIGI, RIOK3, RIPK2, RIPOR2, RIT1, RLF, RND3, RNF114, RNF138, RNF175, RNF19B, RNF213, RP9, RPS6KC1, RRAGB, RRAGC, RSAD2, RSRC2, RTP4, RUBCN, RYBP, S1PR3, SACK1G, SALL1, SAMD9, SAMD9L, SAMHD1, SCG5, SDSL, SECTM1, SEMA3A, SEMA3F, SERPINB10, SERPINB2, SERPINB8, SERTAD1, SERTAD2, SESN2, SFRP2, SGIP1, SH2D5, SHANK3, SHFL, SHOX2, SIX1, SLC13A3, SLC15A3, SLC16A4, SLC16A6, SLC1A3, SLC25A25, SLC25A28, SLC31A2, SLC38A1, SLC3A2, SLC6A15, SLC6A9, SLC7A5, SLC9A8, SLC9A9, SLCO4A1, SMAD7, SMURF1, SNAPC1, SNX16, SNX9, SP100, SP110, SPAG9, SPATA2, SPRY2, SPSB1, SQSTM1, STAMBP, STAT1, STAT2, STK16, STMN3, STX1A, STX3, SULT1B1, SYBU, SYNE1, SYT7, TAF1D, TAP1, TAP2, TAPBP, TAPBPL, TAPT1, TBC1D15, TBCC, TBKBP1, TBX21, TCEAL7, TDRD7, TEKTIP1, TENT2, TENT5A, TEPSIN, TET3, TFEB, THAP1, THAP2, THEMIS2, THUMPD2, TICAM1, TIGD6, TIPARP, TIPE3, TJAP1, TJP2, TLDC2, TLNRD1, TLR2, TLR3, TMEFF2, TMEM128, TMEM132A, TMEM140, TMEM154, TMEM176A, TMEM176B, TMEM255B, TMEM265, TMEM268, TMEM35A, TMEM47, TMEM62, TNFAIP3, TNFRSF10A, TNFRSF10C, TNFRSF10D, TNFRSF12A, TNFRSF14, TNFRSF6B, TNFSF13B, TNXB, TOGARAM1, TPRX1, TRAF1, TRANK1, TREX1, TRIB3, TRIM21, TRIM22, TRIM25, TRIM5, TRIM69, TSC22D1, TSC22D3, TSLP, TTLL11, TUT7, TXNIP, TYMP, TYW5, UBA7, UBC, UBE2L6, UBL3, ULBP1, UNC5B, UNC93B1, UPP1, USP18, UST, UVRAG, VAMP1, VCPIP1, VEGFC, VGF, VPS11, VSTM2L, WARS1, WASHC1, WHAMM, WLS, WTAP, XAF1, XPC, XRN1, YAF2, YARS1, YOD1, YY1AP1, ZBTB17, ZBTB21, ZBTB48, ZBTB49, ZBTB6, ZC3H12C, ZC3HAV1, ZCCHC10, ZCCHC2, ZCCHC3, ZFYVE26, ZNF134, ZNF136, ZNF140, ZNF175, ZNF20, ZNF202, ZNF211, ZNF212, ZNF213, ZNF222, ZNF23, ZNF256, ZNF264, ZNF267, ZNF274, ZNF281, ZNF296, ZNF316, ZNF317, ZNF333, ZNF35, ZNF350, ZNF383, ZNF385A, ZNF410, ZNF416, ZNF419, ZNF433, ZNF436, ZNF438, ZNF44, ZNF440, ZNF441, ZNF461, ZNF521, ZNF557, ZNF596, ZNF597, ZNF608, ZNF610, ZNF615, ZNF627, ZNF649, ZNF654, ZNF670, ZNF671, ZNF689, ZNF697, ZNF700, ZNF701, ZNF707, ZNF773, ZNF776, ZNF79, ZNF844, ZNFX1, ZSCAN12, ZSCAN32, ZSWIM4

Column: 12915_2016_267_MOESM12_ESM.xlsx-TPRX1_UP-All_significantly_up_regulated_genes_determined_by_DESeq2_fold_change_greater_than_1_25_going_up_to_an_FPKM_of_at_least_2
Genes (249): ABCC5, ABCD3, ABHD10, ABHD17C, ACO1, ADGRA3, AGFG2, ALG6, ANKRD1, ANLN, APBA1, APBB1, APCDD1, ARB2A, ARL3, ARMH4, ARSI, ASF1B, ASPM, ATAD2, ATP1B1, ATP6V0E2, ATPSCKMT, AURKA, BCL2A1, BLM, BRSK1, BUB1B, C2CD2, CASP9, CBX5, CCDC152, CCDC77, CCN2, CCN4, CCNB1, CCNE2, CDC20, CDC25C, CDC45, CDC6, CDCA3, CDCA7, CDH24, CDK1, CDKN2C, CDKN3, CEMIP, CEP70, CEP78, CERK, CHAC2, CKS2, CLU, COL8A1, COMP, CPA4, CROT, CRYAB, CRYZ, CST2, CXCL12, CXCL6, DDIAS, DEPDC1, DIXDC1, DLGAP5, DPF1, DPYSL3, DSN1, DTL, DUSP1, E2F1, ELFN2, ENPP1, EPHB1, ERCC5, ERCC6L, ERRFI1, ESAM, ESCO2, EXO1, FAM111B, FAM171A1, FAM171B, FAM229B, FANCM, FEN1, FIRRM, FMOD, FRZB, GALNT18, GALR2, GINS4, GLCE, GPATCH11, GPR155, GPR3, GPX3, GRAMD1C, GXYLT2, H2AX, H2AZ1, HEG1, HES1, HEXIM2, HGF, HOXB8, HSPA2, HSPB3, ID1, ID3, INCENP, INPP5F, IRX5, ITGA6, ITGA8, KCTD12, KIF11, KIF18A, KIF18B, KIF20A, KIF20B, KIF23, KLF5, KLHL7, KNL1, KPNA2, LCE1F, LIPE, LMNB1, LOC728392, LOXL4, LRRC15, LTBP2, LXN, MAD2L1, MAN2A1, MARCHF3, MCAM, MCM10, MCM3, MCM6, MCM8, MID1, MIOS, MLLT11, MMP10, MMP3, MND1, MT1X, MTFR2, NCAPD3, NCAPH, NECTIN1, NEO1, NKIRAS1, NMB, NR4A1, NRGN, NT5DC2, NUSAP1, ORC1, PAPPA, PARPBP, PBK, PC, PCNA, PEG10, PHTF2, PIAS2, PIK3CB, PKIA, PLK1, PLK4, PMCH, POLQ, POLR3G, PPFIBP2, PPIH, PRADC1, PRELP, PRKG2, PRR11, PSG1, PSG2, PSG4, PSG5, PSG9, PTPN22, PTTG1, RAD18, RAD54B, RALGPS2, RAMP1, RBL1, RBM14, RFC4, RHOBTB3, RPS6KA1, SACK1D, SCARA3, SESN3, SHCBP1, SHMT1, SIRPA, SKA3, SLC12A8, SLC25A40, SLC7A8, SLCO4A1, SMC2, SORT1, SPICE1, SSX2IP, ST3GAL5, STXBP2, SYTL3, TBC1D31, TBX5, TDP1, TGFB3, TIMM21, TM4SF1, TMEM200A, TMEM217, TMPO, TMT1B, TNFRSF11B, TONSL, TOP2A, TPM1, TRHDE, TSHZ1, TSPAN13, TUBA4A, UBE2C, UBE2S, UHRF1, USP13, USP37, VCAN, WDR62, WDR76, XRCC2, XYLT1, ZNF185, ZNF77, ZWINT

Column: 12915_2016_267_MOESM12_ESM.xlsx-TPRX1_DOWN-All_significantly_up_regulated_genes_determined_by_DESeq2_fold_change_greater_than_1_25_going_down_from_an_FPKM_of_at_least_2
Genes (648): ABCA1, ABL2, ACKR4, ACTN2, ADAM19, ADAMTS6, ADAP1, ADAR, ADM, ADPRM, ADPRS, AEN, AGAP6, AGRN, AGTRAP, AIM2, AKAP8L, AKNA, ANGPTL1, ANKFY1, ANKRA2, ANKRD10, AP5B1, AP5Z1, APBA3, APOBEC3D, APOBEC3F, APOBEC3G, APOL1, APOL2, APOL3, APOL6, AQP1, ARHGAP26, ARHGEF2, ARID4B, ARL4D, ARL5B, ARRDC3, ARRDC4, ASNS, ATF3, ATOSA, ATP10A, ATP6V1B2, B2M, B3GNT5, B3GNT8, BACH1, BAIAP2L2, BATF2, BBC3, BBS12, BCL10, BCL2L2, BCL6, BEX2, BHLHE40, BIRC3, BLTP3A, BRD1, BST2, BTG2, BTN2A2, BTN3A1, BTN3A2, BTN3A3, C1RL, C1S, C1orf115, C1orf162, C3, C3orf38, C4orf33, C6orf62, CALCOCO2, CARD16, CARS1, CASP1, CASP10, CASP7, CBLB, CBLL1, CCDC117, CCDC174, CCDC85B, CCL2, CCL20, CCL5, CCL7, CCNG2, CCNL1, CCNT2, CD68, CD79A, CD82, CD83, CDC42EP2, CDK5R1, CDKN2B, CEBPG, CEP95, CFAP69, CFB, CFH, CFLAR, CHAC1, CHD2, CHIC2, CHMP5, CIMAP1B, CIRSR, CITED2, CKB, CLCN6, CLCN7, CLK1, CLK4, CMPK2, CMTR1, CNP, CNR1, COL15A1, COL3A1, COL4A1, COL4A2, CPEB2, CPEB4, CREB5, CREBRF, CRIP1, CRIP2, CRYM, CSF1, CTSK, CTSL, CTSS, CTTNBP2NL, CXCL10, CXCL11, CXCL16, CXCL3, CYLD, CYTH1, DBNDD2, DCP1A, DDIT3, DDIT4, DDX60, DDX60L, DEPDC7, DHX58, DNAI4, DPYSL4, DTX3L, DUSP10, DUSP16, DYRK2, EGR1, EHD4, EIF2AK2, ELF1, ELF4, ELFN1, ENPP2, EP300, EPSTI1, ERAP1, EREG, ERN1, ESM1, ETS1, ETS2, ETV7, EVC, FAM117A, FBXO32, FBXO6, FGF2, FICD, FILIP1L, FLCN, FLT3LG, FMR1, FNIP2, FOSL1, FOSL2, FOXO1, FRMD6, FZD8, GABRE, GADD45A, GADD45B, GALNT15, GBP1, GBP3, GBP5, GCA, GDF15, GEM, GET4, GGACT, GJA1, GLIS2, GMPR, GORAB, GPBP1, GPCPD1, GPR176, GRINA, GSDMD, GTPBP1, GTPBP2, H1-10, H2AC6, H2AC8, H2BC18, H2BC21, H2BC5, H3C4, H4C5, H4C8, HDAC9, HDIP1, HDX, HELQ, HELZ2, HERC5, HERC6, HERPUD1, HES4, HIVEP2, HLA-A, HLA-B, HLA-C, HLA-DOB, HLA-E, HLA-F, HLA-G, HMGCS1, HMOX1, HS3ST2, HSPBAP1, ICAM1, IER2, IFI16, IFI27, IFI30, IFI35, IFI44, IFI44L, IFI6, IFIH1, IFIT1, IFIT2, IFIT3, IFIT5, IFITM1, IFITM2, IFITM3, IFNB1, IFRD1, IGFBP6, IL15, IL15RA, IL1R1, IL20RB, IL24, IL32, IL33R, INSIG1, INTS6, IRAK2, IRF1, IRF2, IRF7, IRF9, ISG15, ISG20, ITPRIP, JMJD1C, JUN, JUNB, KANSL1L, KCNS3, KCTD11, KDM3A, KDM6A, KLF10, KLF11, KLF13, KLF15, KLF4, KLF6, KLHL26, KPTN, LAMA5, LAP3, LATS2, LBH, LDAF1, LGALS3BP, LGALS9, LIF, LPAR1, LRIF1, LRRC37B, LRRC49, LSMEM1, LURAP1L, LY6E, LY6K, MAFF, MAFG, MAP2, MASTL, MBP, MDK, MDM2, MED13L, METRNL, MFSD12, MILR1, MMP19, MOB3C, MOV10, MSMO1, MT1M, MX1, MX2, MXD1, MYC, MYD88, MYLIP, N4BP1, NAGK, NAPA, NCOA7, NECTIN2, NEU1, NFATC1, NFE2L2, NFE2L3, NFKB1, NFKB2, NFKBIB, NFKBIE, NFKBIL1, NFKBIZ, NGF, NIBAN1, NLRC5, NMI, NOCT, NPIPB4, NR1D1, NR1D2, NT5C3A, NTN4, NUPR1, OAS1, OAS2, OAS3, OASL, OGA, OGFR, OPTN, PABIR3, PAN2, PARP10, PARP12, PARP14, PARP6, PARP9, PATL1, PATL2, PCF11, PELI1, PENK, PHACTR4, PHF11, PHGDH, PLA2G4A, PLA2G4C, PLAAT4, PLCD1, PLEKHA4, PLEKHF1, PLEKHF2, PLEKHM1, PLEKHM2, PLEKHO2, PLK2, PLPP2, PLSCR1, PLSCR4, PMAIP1, PML, PNPT1, POMZP3, PPDPF, PPIL4, PPM1K, PPP1R15A, PPP1R18, PPP3CC, PRDM4, PRKAB1, PRKD2, PRSS23, PSAT1, PSEN1, PSMB10, PSMB8, PSMB9, PSME1, PSME2, PTBP2, PTGES, PTGIR, PTGS2, PTPRN, RAB43, RAB9A, RASSF1, RBCK1, RBM43, RBMS2, RBP4, RCAN1, REC8, RELB, RENBP, REV3L, RGMB, RHOB, RICTOR, RIGI, RIOK3, RIPOR2, RIT1, RLF, RND3, RNF114, RNF19B, RNF213, RPS6KC1, RRAD, RRAGB, RRAGC, RSAD2, RSRC2, RTN4, RTP4, S100A10, S1PR2, S1PR3, SALL1, SAMD9, SAMD9L, SAMHD1, SCD, SECTM1, SERPINB10, SERPINE2, SERTAD1, SERTAD2, SESN2, SFRP2, SGIP1, SH2D5, SHFL, SHOX2, SIK3, SLC12A7, SLC13A3, SLC15A3, SLC16A4, SLC16A6, SLC25A25, SLC25A28, SLC31A2, SLC38A1, SLC3A2, SLC43A2, SLC44A2, SLC6A9, SLC7A5, SLC9A8, SLFN12, SLFN5, SLU7, SMAD7, SMOX, SMURF1, SNAPC1, SOD2, SP100, SP110, SP140L, SPAG9, SPRN, SPRY2, SQSTM1, SRGAP1, SRGAP2, STAT1, STAT2, SYNE1, TAB2, TAF1D, TAP1, TAP2, TAPBP, TAPBPL, TBCC, TBX21, TBX3, TDRD7, TEKTIP1, TENT5A, TES, TET3, TGIF1, THEMIS2, THUMPD2, TICAM1, TIGD6, TIPARP, TLDC2, TLK2, TLNRD1, TLR2, TLR3, TMEM106A, TMEM132A, TMEM140, TMEM255B, TMEM265, TMEM268, TMEM62, TNFAIP3, TNFRSF14, TNFSF13B, TNXB, TOGARAM1, TRADD, TRAF1, TRANK1, TREX1, TRIB3, TRIM14, TRIM21, TRIM22, TRIM25, TRIM26, TRIM38, TRIM47, TRIM5, TRIM56, TRIM69, TSC22D1, TSC22D2, TSC22D3, TSLP, TXNIP, TYMP, TYW5, UAP1L1, UBA7, UBC, UBE2B, UBE2L6, ULBP1, UNC5B, UNC93B1, UPP1, USP18, UVRAG, VCPIP1, VGLL4, WARS1, WASHC2C, WHAMM, WNT16, WTAP, XAF1, XBP1, XPC, XRN1, YY1AP1, ZBTB16, ZBTB34, ZBTB43, ZBTB6, ZC3HAV1, ZCCHC2, ZCCHC3, ZEB2, ZFP36L2, ZFYVE1, ZFYVE26, ZNF107, ZNF121, ZNF134, ZNF136, ZNF140, ZNF20, ZNF202, ZNF211, ZNF212, ZNF222, ZNF23, ZNF256, ZNF283, ZNF350, ZNF385A, ZNF394, ZNF426, ZNF433, ZNF436, ZNF44, ZNF441, ZNF461, ZNF501, ZNF502, ZNF506, ZNF514, ZNF557, ZNF574, ZNF583, ZNF585A, ZNF608, ZNF615, ZNF627, ZNF670, ZNF671, ZNF697, ZNF766, ZNF773, ZNF776, ZNF777, ZNF79, ZNF844, ZNFX1, ZSCAN12, ZSCAN26, ZSWIM4
